Paper: PMC6312642
Gene lists read by software from the paper's tables and supplementary files (Rummagene). Names were converted to human gene symbols, whatever the organism studied; row order is not kept.

Column: v1.xml-Table_2-Gene
Genes (9): C3 C5 C8A C8G C9 CFH CFHR2 CFHR5 CFI
